Paper: PMC7463023
Gene lists read by software from the paper's tables and supplementary files (Rummagene). Names were converted to human gene symbols, whatever the organism studied; row order is not kept.

Column: 41525_2020_Article_141.nxml--Genes
Caption: Out of the genetic polymorphisms previously shown to be associated with risk for AMD**2**  Single nucleotide polymorphisms in AMDC2C3CETPCFB1CFB2CFB3CFH1CFH2CFH3CFICOL8A1HTRA1LIPCTIMP3TNFRSF10AVEGF A
Genes (9): C2, C3, CETP, CFI, COL8A1, HTRA1, LIPC, TIMP3, TNFRSF10A
